Paper: PMC4534116 (part 2 of 2)
Gene lists read by software from the paper's tables and supplementary files (Rummagene). Names were converted to human gene symbols, whatever the organism studied; row order is not kept.

Column: 13058_2015_616_MOESM5_ESM.xlsx-B_Notch_Signature_human-Unnamed_2; 13058_2015_616_MOESM5_ESM.xlsx-C_Immob_Lig_human-Unnamed_2
Genes (19): TMEM190, SNAI1, PRSS22, GTF2H2C_2, EIF4EBP3, COL1A1, HES1, SCLY, RNF103-CHMP3, CFAP95, DRC3, MOB4, CFAP144, LILRA6, ARL9, SAA4, FOXS1, TNFSF10, ABCA1

Column: 13058_2015_616_MOESM5_ESM.xlsx-C_Immob_Lig_human-Unnamed_0
Genes (77): WBP1, OAZ3, TMED6, H2AC21, MSH5, WWOX, MANSC1, MTHFS, CDNF, TMEM37, APOM, DGCR6, CMTM1, CCDC169, SOST, LYRM9, G0S2, MNX1, CORT, DENND10, H2AC15, H4C16, MIA, H4C1, NICOL1, KLRC3, F2RL3, SPATA25, LUC7L2, ZNF559-ZNF177, PRH1, H3C3, CXCL1, NME1-NME2, EGLN2, SDCBP2, HCST, PMCH, IER5L, FAM133B, SHH, NPY4R, ICAM1, NUDT8, FAM156A, CHKB, TUBA8, S100P, TSSK6, NPEPL1, NUDT7, H2AC4, C19orf73, AURKC, LRRC73, TXNDC5, F8, UCN, CYTH4, CD37, TRIM34, SERPIND1, ZNF20, H2AC20, LRRC26, OVCA2, LBX2, DIO1, CXCL3, ALOX5AP, RDH5, NME2, ADORA2A, CLEC3B, CFD, ZNG1E, IHH

Column: 13058_2015_616_MOESM5_ESM.xlsx-C_Immob_Lig_human-Figure_3E
Genes (27): PLA2G4B, TP53TG5, MINDY4, H2AC11, PITX2, TESC, DHRS2, CYB5R2, SAMD13, CYP24A1, FXN, P2RY11, TMEM121, NBL1, SP140, IQCH, H2BC15, NMBR, HCRT, RPL36A, DYRK4, STPG4, WFDC2, LAIR2, CEP63, ASIP, BSCL2

Column: 13058_2015_616_MOESM5_ESM.xlsx-C_Immob_Lig_human-Unnamed_3
Genes (30): CD52, LHB, TRIM34, IL6, LCN2, ECSCR, TNFRSF6B, CIMIP2C, H4C2, F2RL1, AARSD1, CSF2, TMEM52, BLOC1S5, COX7B2, SYCP3, HES4, CD14, SGK3, ANKRD33B, NTF3, INSL4, PRAC2, KLHL23, SERPINB9, HYPK, SCO2, RDM1, H2AC13, H3C10

Column: 13058_2015_616_MOESM5_ESM.xlsx-F_GFP_vs_Fc-Table_S4; 13058_2015_616_MOESM7_ESM.xlsx-B_GFP_-_Fc-FC_2_MDA_3T3GFP_vs_MDA_Fc
Genes (289): ZCCHC12, THEMIS2, APOL6, PLA2G4A, TNFRSF9, BCL6, LTA, PLSCR3, BSCL2, MX1, TPH1, KLF9, HERC5, GLCCI1, H2BC15, NR4A3, LGALS12, C11orf96, PMAIP1, AVPI1, N4BP1, RNF149, CSRNP1, CMPK2, PPP4R4, RFX2, FOSB, EPSTI1, IFI44L, DDX60L, ID2, TNFSF10, GCH1, IRF1, WARS1, NR4A2, TRANK1, HERPUD1, C19orf38, ZFP36, PLAUR, LSMEM1, MXD1, CREB5, CD83, DNAJB5, INSIG1, IL6R, KLF6, PMF1, KLF10, GEM, ETV3, JAK2, TNNI3K, TENT5A, CXCL1, CXCL11, CITED2, DUSP8, BAMBI, HES4, IFIT3, IFI44, CD24, PTPRN2, CFAP210, NFKBIA, SSTR2, DUSP10, ETS2, ZC3H12C, TNF, PPP1R15A, IFNL2, H4C8, KLRC4, CXCL2, AIM2, SOD2, H2AC14, BIRC3, FOS, DDX60, CAVIN2, LEAP2, H2AC12, OAS2, APOL2, KLF2, ZNF625, UBN2, PPARGC1A, TCF7L1, H2AC6, APOL1, KRT17, ERAP2, IL24, PLAAT2, MINDY4, RFX3, HOXA13, RAET1L, MKX, BTG1, FAS, H2BC17, IFIH1, EEF1E1, RCAN1, SPAG9, IL6, CTH, CXXC4, ABCC9, OASL, CYB5R2, CEBPB, ATF3, CSF2, CLTRN, RGS2, CHEK2, MAP3K8, CCL5, RSAD2, CCL3L1, NOCT, CALHM5, CCL20, REL, EGR3, DUSP1, JUNB, OTUD1, PPM1K, NUAK2, NR4A1, TRAF1, DHRS2, SDC4, HERC6, GNG8, OAS3, ADAP1, MSH5, LYG1, PELI1, MAP3K14, IL15, JUN, ECSCR, RRAD, RELB, RIGI, ARL14, NBL1, BTG2, TRIML2, KCNQ4, OAS1, EGR2, RHEBL1, CSF3, RTP4, ISG15, TMEM229B, XAF1, CXCL10, TSC22D3, DDIT3, ARC, MAML3, PLEKHA4, CTRC, PTGER4, STX11, GBP7, IL1R1, MAL2, PATL2, CX3CL1, RHOB, B4GALT5, TIPARP, CXCL8, MX2, GBP4, TNXB, NEDD1, ESR1, GBP5, PIK3R3, ZC3HAV1, HOXB3, IFNL1, IRAK2, CPEB3, ST8SIA4, IFI6, RIPK2, NCOA7, SLC26A5, SEMA3A, C1orf162, TAPBPL, TAF1D, SQOR, OSR2, CCDC6, CDC14A, IFIT1, PLAAT4, SLC26A11, SLC71A1, PINLYP, COX7B2, IL1A, CH25H, CXCL12, H2AC25, IFIT5, BBC3, DHX58, PARP14, PER2, USP18, KLHL3, ARMCX5-GPRASP2, TNFSF9, C19orf18, HSPB8, ETV7, TAL2, PTGS2, ACER2, LRIG3, DRC10, SAMD9, RTL9, ELOVL7, CHAC1, DLL4, SCN3A, EGR1, NEURL3, MB21D2, HIP1R, NR2F1, TTC39B, FZD4, KLF4, H4C2, MAK, NFKBIZ, TRIM26, KDM6A, ISG20, TNFAIP3, CCL24, CFB, CXCL3, SAMD9L, GDF15, EGR4, PLCG2, HBD, CPT1B, PCP2, IFIT2, IL7R, RND1, TNIP1, GADD45A, SESN2, KDM6B, NOXRED1, JAZF1, XBP1, CREBRF, SAT1, ZFP36L2, DDIT4, IFNL3, FOXJ1, CPEB2, TSKU, ZNFX1

Column: 13058_2015_616_MOESM5_ESM.xlsx-F_GFP_vs_Fc-Unnamed_1; 13058_2015_616_MOESM7_ESM.xlsx-B_GFP_-_Fc-FC_2_MDA_Fc_vs_MDA_3T3GFP
Genes (50): NICOL1, ZNG1E, H4C1, NBL1, KRTAP2-3, KLHL23, PALM2AKAP2, SDCBP2, PCSK1N, WFDC10B, HOXD4, CHKB, QRFP, PLAT, NME2, CD302, NUDT3, HYPK, PDF, LIPT2, BLOC1S5, MTHFS, CLDN3, NME1-NME2, SMKR1, NPEPL1, SLC25A21, NPB, FAM229A, PMEPA1, NDUFC1, SCLY, H2AC4, SEMA7A, KANTR, KLRK1, MT1M, NEURL2, SGK3, OAZ3, NOG, CLEC3B, LAMC2, ZNF20, SNORC, TGFBR3L, MMP1, MIA, ALOX5AP, FGF22

Column: 13058_2015_616_MOESM7_ESM.xlsx-C_MCF7_tumor_-_MDA231_tumor-UP_in_MCF7_tumor_only
Genes (1533): ADHFE1, TSPAN2, CUEDC2, HS3ST3B1, GALNT12, KCNC2, GNA14, WDR38, RUFY1, SACK1F, CSF1, ZNF232, POLRMT, EDA, BMP6, NIBAN1, S100A4, PDK2, ZNF22, NEURL2, CTSF, CDNF, IGFL1, FAM161B, ZFAND4, PDE4D, RPS27, ADPRHL1, PCDHB14, IRF2BPL, PRSS16, SLC44A4, NEMP2, INHA, GRIK2, NPEPL1, TYRP1, BOLA1, NELL2, CCL28, MPPED2, COL26A1, LIN7A, TNFAIP2, HOXB1, HOXB9, MAOA, ULK2, AP3B2, CENPW, VPS28, C6orf52, SIM1, RNF43, SELENBP1, GLDN, BCAS1, RUNX1T1, DHRS7B, VGF, MARCHF8, PLK2, ACSS1, MEGF8, TRIP10, CALML5, CCL22, BRWD3, OLFM4, SERHL2, SCGB2A1, RDH16, GOLIM4, GPM6A, HPSE2, CAPN13, INAVA, PARP9, CD55, ITGB4, WNT11, TST, ZBTB7C, MXD4, NEDD9, SCLY, HOXB7, ADSS1, ITGB6, PFKFB2, GALNT5, EXT1, APBA3, APOL4, ATP6V1E2, TRIM4, FOSL1, TSHZ1, SGPP2, ENC1, HHIPL2, SIRPA, UPK1B, PHPT1, MB, HYPK, TMT1A, GADD45G, LTBR, SGSM3, NAPRT, WDR93, CIB1, IER5, ME2, ZNF554, RILP, RPP21, FOSL2, FGFBP3, RSPO1, CBY2, BICDL1, VILL, CDK18, NAPSA, TMPRSS4, PSG4, ELAC1, STOM, PPM1E, MVP, DENND6B, HOXC9, OLFML2B, PDE3B, REN, LRRC26, CEP112, CHST3, CYP4B1, TIMP3, COL11A2, CYP26A1, CRYBG3, CPA6, CFAP276, PAM, SERPINE1, CPA4, TCAF2, BIK, PINK1, IQUB, ANKRD35, PSORS1C2, LRRTM3, REEP6, SCIN, SNTB1, PTCH1, VARS2, ECH1, CCDC102A, SLCO3A1, SAT1, MAML2, TSHZ3, CHKB, H4C4, ARL4A, SLIT2, TNNT3, KIT, WFDC2, LDHB, COLEC10, PLEKHO1, KCNJ8, CA4, SLC28A1, AK8, ANKRD30BL, INVS, WNT5A, GBP3, TLE2, PTGES, MAOB, PROCA1, ZNF517, HOXA6, PAX8, CCN5, TAPBPL, LRMDA, NBPF6, FMO4, MMP16, VPS11, KRT5, H2BC18, IGBP1, BPIFB1, RAB11B, CIMIP2B, PCSK1N, RPL28, ARHGAP4, RETSAT, MAPK13, SGK3, PSMB8, CFAP141, GUCY1B1, HMGCS2, BMPR1B, CCL17, ZNF853, PAK6, SAT2, PLPPR3, RPLP1, LGR6, MAFK, TPGS1, DUSP10, RNF5, SMIM22, RNF125, PPIL6, NOXA1, IRAK1BP1, TRADD, ID4, ZNF415, CLIP2, INSR, JPH3, RAB27B, PTHLH, DUSP4, MUC1, H4C6, MNT, IGFBP7, PDE6B, ZNF197, SP100, TCEA2, CA13, LRIG1, ZBTB17, KCP, TGFBR3L, ELMO3, TTC23, LMAN1, GALNT4, SDK1, C17orf107, ANAPC11, CORO2A, ANKRD16, AHR, IQCN, RAMP1, CNP, LYRM9, IFT38, SLC2A4, PPP1R14D, CFAP69, DLK2, RNASE1, SIPA1, BMF, HYAL1, LRRC23, POU2AF3, SVIL, ZNF385C, PTPRH, FMO2, CUEDC1, CAST, PSMB9, RGS5, MPST, FAT2, ANKMY2, CITED1, ARSD, ZNF90, MAFB, LRP11, CYP2C8, S100A16, RDH10, PACSIN3, KLF3, VWA7, DIRAS2, CEBPB, PCDHB10, ZNF524, CEACAM3, EEF1G, CRIP2, HINT2, GNPDA2, LIPC, CABP1, NINL, GLIPR1L2, MID1, EDARADD, MAP6, BTG2, RINL, CCDC9B, ZNF428, ITIH6, GLRA3, NEK11, H4C1, RPL36, ZMAT4, NT5M, MPI, DRD1, IGFBP6, ISL2, SEMA5B, SLC13A2, CAPN5, GPX4, CCNO, LRRC73, FBN1, ITPRIPL2, IER3, MARCHF10, DRC9, CCDC191, HSPB2, RSPH14, ME3, PLPP3, AIFM3, RND3, BCL6, FKBP11, ATP5F1D, DNAJC12, MISP, MPND, AAMDC, FGFBP1, LYPD1, MEIG1, NEK9, TUBB2B, SEMA3A, WIPF1, B3GNT6, CCDC74B, FAM228B, HK2, UBXN6, P2RX4, SPINK4, KRT10, PEMT, ACP3, SERPINA5, NLRX1, RSPO3, RIN2, GSTP1, ZCWPW2, NRARP, MINDY4, GLS2, ADPRM, KIFAP3, GPC6, FGF13, ARHGAP26, HOXA5, PPP1R15A, TCTN2, VMO1, ACADSB, EYA2, DNAJC4, TRH, ACAP1, TMSB4X, STARD10, PNPLA4, TRIM68, FBP1, KIAA1217, COPZ2, RAB13, SERPINB1, PKP3, MYH14, TNFRSF18, ACP6, MAPK4, C6orf15, NUDT9, MBD2, PCDH10, FER1L6, TSPAN8, CCDC40, SP6, RIBC2, STAT5A, ANKMY1, SOAT1, SYNPO2, NACA2, HES4, IGDCC3, SPCS2, UGT2B15, ORAI3, PSD3, HLA-A, GPR35, SLPI, VLDLR, ABHD14B, LRRK1, HLA-F, C17orf58, SEMA3B, CTF1, MKNK2, CYB5D2, NT5DC2, DCST2, METTL27, FMOD, CA2, ODAD3, NUDT8, MAP3K8, RPL18, H3C1, FAM13C, EXD3, CACFD1, KLK13, ZNF610, H2BC9, TRAPPC12, DDB2, PLPP1, BEX2, LTBP3, RSPH1, SLC11A1, CGAS, RPS3, BSG, P2RY1, MAPK12, C1QTNF6, ERO1B, S100A2, SIGMAR1, TXNDC5, SEMA4B, ACKR2, UBB, ADAMTS15, CEACAM6, GPR37L1, HPGD, DNAJA4, ACOT2, CAVIN1, LGALSL, TNNT2, MAPK10, PSORS1C1, EPS8L1, CFAP68, MUC20, SIRT5, MMEL1, ZNF880, TEKT4, GRPR, AXIN2, TGM2, UBD, CREB3L4, RUSF1, CT83, SERPINA12, FBLN5, CNGA1, SHROOM1, TMEM210, COXFA4L2, MYO5B, C8orf88, SBNO2, RIBC1, HMGCL, CALD1, MMP12, CTSE, EMX1, SOX21, RAB40B, ANXA1, TCN1, HOXA7, SYTL1, CTSZ, CST3, PARP10, IMMP2L, ZDHHC2, VPS51, GNLY, POLR2J3, EHBP1L1, INCA1, ITLN1, ALDH3B1, ZMYND10, RPL8, FXYD5, ERVMER34-1, ENDOV, SAXO4, SMAD4, GAMT, INHBA, PRODH, HOXB2, WNT6, ZNF544, NDRG4, TSPO, MIB2, CP, PNPO, DAB2, DPYD, ZNF528, ABHD17A, PLLP, KCNE4, WDR90, KIZ, KCNJ12, ERBB4, VIPR2, FBXO15, LRIG3, PMVK, DMBX1, APCDD1, DNMT3A, TRIM47, NT5C, MED16, RPL12, KRT13, PITPNM3, SLC6A12, S100A1, SPRR3, NFKBIL1, ATOH8, ZNF189, FOSB, CEACAM1, ANXA2R, MCAM, CDKL5, SCRN2, DHRS3, ENKD1, PCDHGA12, SCGB3A2, TMEM238, H3-5, CXXC1, PLA2G10, LPCAT2, ADAMTSL3, RPL37A, SLC8A1, WNK4, DDR1, GPRC5C, DLG5, DAPK1, MAGED2, RPL35, TMEM231, SMPD3, KLK14, CDC42EP5, PHYH, KRTCAP3, CTSB, BRI3, ZNF559-ZNF177, CD5, ADRB1, MACROD2, TMC4, P3H1, GCHFR, SCGB1D2, SCNN1A, MMP19, CPLANE2, PHLDB1, TFF1, NPHP1, ZNF704, CCDC190, HAPLN3, PLCE1, BTBD2, ZNF532, LMCD1, TYMP, TPPP, UQCC3, FXYD4, AKAP12, TP53INP2, TNFSF10, SOX9, CAPN8, PHF7, KRT23, ZDHHC1, RASD1, PER3, NOP53, SLC4A4, C5, S100A3, ST6GALNAC2, FOXA3, UCP2, LRRCC1, SERPINA1, CCDC61, PGM1, BPIFA1, MTA1, ZDHHC22, HMG20B, PITX1, SLC43A1, MYC, VIL1, SHC2, APOBR, CATIP, OPLAH, LRRC46, PSCA, CDKN2A, SATB2, KLHDC7A, IDH3G, ABCB4, CNDP2, PRSS36, HSD17B1, RHCG, FAHD2B, CASP14, LAMTOR4, DHDH, CYP4X1, CDKN2C, DTX3L, CALCOCO1, ARAP1, SOX3, MBD1, HLA-DRB1, FBLN7, GPRIN3, GALT, ZNF491, MYEOV, GLIS3, B3GALT5, CHI3L2, HFE, SPATA20, APOLD1, ZNF117, CFAP90, SIX5, DHRS12, ZSCAN2, H3C7, LCN2, CELSR3, C3orf70, ACRBP, SPINK2, CAPS, TESK2, IL20RA, SPAG4, CIBAR2, C8orf44-SGK3, IRF6, DPM3, SERPINA11, EMC10, IQSEC3, BMP5, SYNE1, DYNLRB2, MAPK8IP1, CAPS2, PLA2G2A, SPTLC3, OTULINL, SLC12A2, IDNK, MGST2, RAMP3, ZNF732, BPIFB2, SPTBN1, ECHDC2, CLDN3, NAA38, THNSL2, STAP2, TMCO4, JAG1, ATPAF2, CPE, LETMD1, CIB3, SACK1E, MED11, MT1F, FARP1, BDKRB2, ZNF93, ABHD14A, KDSR, SLC46A2, DCAKD, CFAP92, RPL3, TMSB15B, AGR3, DRC10, CGNL1, KRT6B, SELL, ZNF112, SYBU, GNE, SORCS1, ZSWIM9, GRAMD1A, SPEF1, MSMB, SLC9A4, CREB3L1, LIX1L, SERPINF2, ARHGAP42, MTARC2, PCDHGB7, RETREG3, PARVB, ZMYND12, PRR15L, DSP, DOK1, RPS28, PLAT, ATP13A4, PEX6, CCDC107, RAMP2, CDKN2B, KRT75, LRRC56, GNPTG, SORBS3, ANKRD33B, ADAMTS19, GRHL3, TCEA3, ZSWIM5, MAL, BBS1, PTPRT, DDRGK1, PJVK, ACAD10, MZB1, HS3ST3A1, ERN2, ZNF486, PLSCR2, KLHDC8B, ROPN1L, RNF39, MYCL, LGALS9C, DNALI1, SKAP1, ODAD4, H1-10, PALM3, DTX4, PALMD, IFT20, APOBEC3H, RPS6KA2, THRB, NPR3, PLA2G6, PCSK2, DKK2, VEZF1, UGT2B17, C22orf23, MST1, KRT3, GRIP2, MGP, LZTFL1, ECEL1, MS4A10, PPP1R9B, CIMIP2C, TMEM94, DZANK1, GABRP, ATP8B1, PITX3, VIPR1, SNAI2, CCDC68, CCDC9, ALDOB, CFAP107, ZNF837, KCNK2, GSTA1, SHANK2, AQP3, VSTM2A, ERV3-1, YJU2, TMEM253, CYP4F12, MAP2K2, CCDC74A, AIFM2, RSPH3, PARM1, METTL25B, SEMA5A, TESMIN, CCDC80, KRT6C, MICAL2, SYTL3, ARRDC4, RHOF, NMB, SCUBE2, H6PD, DNAJB2, CCDC159, DAPK3, SEC11A, SCGB2B2, PIH1D1, ATP6V1B1, OSBPL2, SLC12A8, REG4, SGCG, FAM110B, FAXDC2, PLP1, PDE8B, MESP1, DENND2B, TXNIP, MEF2D, RASSF4, PLIN5, ADH7, ACTL10, ARK2C, THEM5, CRABP2, GNAI2, TNFRSF10C, C19orf18, KCTD13, ARHGEF37, PLBD1, PCLO, CYP2B6, CCDC146, LYSMD1, EPHB3, FBXO25, HEY2, CCDC82, ODC1, FOXO1, HOXA4, BLOC1S1, FOXJ1, PCDHB11, ANKRD9, CDCA7L, KLHL4, FITM1, SPRY1, USP11, ARRDC3, COL28A1, WNK2, FAM177B, PITPNM1, TMEM117, SYTL4, TRIM52, TBC1D2, PSD, EVL, CACNA1C, TAF15, ODAD1, CD59, RPL39, H2AC8, ACBD4, SRI, B3GALT6, IFI30, KRT76, CMBL, LSM7, APOD, CD163L1, MORN1, FURIN, TLCD3B, ALCAM, EFCAB12, IGFBP5, TCIRG1, LEFTY1, C1QL1, SART1, CAB39L, H4C16, TMEM176B, NDRG2, LRP4, DIPK1C, KDM4B, LBX2, COASY, IVL, RGS22, ACAP3, MSH5, ENDOG, JPH2, TBX3, GSTT1, PRKD1, TRAPPC6A, PYROXD2, EEF2, ABCA1, GEMIN8, TEPSIN, CFAP52, SLC67A1, TSPAN3, DZIP1L, KLF4, GDF9, SULF1, VAMP2, EFNA5, LEMD1, UPK1A, PLEKHS1, FAM114A1, AGR2, RPL10A, ATP1B1, TRIM29, ATP13A5, DHRS9, AKR7A3, OVCH1, S100P, RIN1, SDF4, ETFB, LAG3, MRPL23, GUCY1A1, VWA3A, RHOV, KRABD2, ZNF19, STPG1, ARPIN, KLK12, ZNF599, TBC1D8B, RASAL1, BEND7, FBXO32, PLSCR4, TLE4, DHX35, DRC1, ADGRG6, ADGRV1, MRPL53, PPOX, PRH1, PTK6, DEGS2, DRC12, STUM, ZNF329, TREX1, PSMG3, SH3KBP1, PIP, CAPNS2, LEF1, FXYD3, CABCOCO1, GLI2, UBXN1, MCIDAS, ECE1, C19orf73, PLCD1, RNASET2, TINAGL1, LIPH, ACADS, ZNF775, KLK11, S100A14, TUNAR, SLC2A12, C9orf152, SMOC2, RBP1, BEST1, NEDD4L, RNF208, AZGP1, SEC11C, WDR19, PTMS, ZNF229, CFAP53, DUSP23, BAALC, PEX11G, TP53I13, ZNF233, BEST4, STEAP4, REPS2, TBX4, C22orf15, ZFP2, SLFN11, PDGFRL, SPEF2, RHOH, SLC45A3, LRRC10B, DEFB1, LARGE2, ADCY5, FEZ1, PCDHGA7, FAM174B, CDH12, LARP6, ZSWIM4, RPS15, IBSP, C3, TSPAN5, APOO, CFAP144, RORC, TNFRSF11B, C16orf54, CDK5RAP3, BAG1, CDC26, ACTA2, TENT5C, PCDHB12, THBS3, DQX1, MN1, PEX14, RASSF10, MIA3, PCDH1, KPNA7, ACSF2, SLC2A10, TLR5, SH3PXD2A, TMEM101, ZNF568, THSD4, HCN2, AOC1, CNDP1, C1orf116, CRISP3, PLEKHM3, SEMA6C, PDZK1IP1, PLEKHG6, CDH11, ZNF697, RANGRF, COL15A1, DRC3, NPRL2, CACNB4, ZNF506, ABHD2, NUDT18, RBP7, IL1R2, TFR2, STOML1, WNT3, NXPH1, ADAMTS17, ZNF91, GPR146, SLC27A5, S100A5, GSN, POLR3GL, KLF5, APOL3, SPIB, EPHA6, KCNA5, BCAN, AGO4, HEYL, IFFO2, TEKT1, RAB19, STAC3, PFN4, CXADR, LGALS9, CSTA, TMEM219, CD44, ADORA2B, ZBED3, RUNX1, RPRM, SAMD9, COL5A3, SLC39A13, TNFRSF21, CYP4V2, NATD1, CXCL14, STAT5B, MYO15B, H4C2, LGALS1, DUS1L, HOXA1, TRIP6, LAMB3, LRRC45, NEK8, PABPC3, COL21A1, SPRR1A, HSD17B11, UFSP1, SCGB1A1, ZNF284, CLCA2, RIN3, EMP1, LEFTY2, ARHGEF19, BTN3A3, CXCL8, HOXB3, PHLPP1, PGC, KLK6, OSCP1, SLC51A, CDC20B, COL5A2, PAAF1, NDUFV1, FAM181A, ESPN, PRAG1, EMC6, ANXA8L1, SERPINA6, ZNF665, CNBD1, NCKAP5, MDK, ZNF844, RPL37, HOXA3, TMTC1, PKP1, H2BC13, CA11, ANKRD18B, C2CD4A, EMP3, NANOS3, ZNF69, MINDY1, WDR31, B3GNT5, RNF145, TNS2, MRC2, FBXL15, FBXO6, GJB4, TCEANC, MUC5B, OCIAD2, BGN, ACKR3, TBC1D9, SERPINB6, DTX1, CLDN9, NME1-NME2, CENPV, RELB, GLP2R, MESP2, IFI27L1, DNM1, IL32, SPRYD3, PHYKPL, PCDHB13, EHF, PRR15, HOXA10, GPRASP3, NME2, MXD3, WHRN, HES1, TPPP3, KRT6A, GRIK3, SRSF5, COL4A5, BHLHE41, ECSIT, GOLM1, LUM, XPA, CXCL17, POLD4, TBCD, ENTPD8, ZNF469, ROMO1, ARHGEF28, DDIT4, KLK10, FUOM, ITGA8, ANKS6, DAPL1, HOXB4, DKKL1, EHD2, INPP1, DST, HSD17B2, PCDH7, PTPN6, TMEM106A, TRIM2, ENO2, RPS6KA6, TACC2, ADAMTS7, PPP1R35, CBY3, CIRBP, MYL5, OVOL2, FBXL8, LYSMD4, CYP2A6, UPK3A, H4C5, C19orf81, ZNF224, MALT1, METTL23, ABCC4, MIPEP, COX6C, UGT2B11, RNPEPL1, PPP1R1B, XKR8, ADIRF, RELL1, C2CD4D, ELF3, SBK1, CTSO, FMO3, ASTN2, PTPRE, H2BC14, IDUA, MORN5, INTS11, LRRC37B, PCP2, ST6GALNAC1, TCEAL3, CHRM1, IFNGR2, SYP, BRD3, H3C3, HSH2D, KIAA0825, C1QTNF9B, ADGRG5, NUP42, CLEC11A, DEDD2, SLC24A3, CLPSL2, SPACA9, BHLHA15, NFIX, SPPL2B, SCCPDH, ZFP3, CD14, ZFYVE1, GLOD5, CRPPA, PPFIBP2, TNFAIP3, CD36, SH3GL3, TTC36, CEACAM5, ADGRL2, NRL, JUN, ELOVL3, RNF20, RTKN, CNNM1, TMEM63A, NOSTRIN, TFF2, CXorf58, C17orf100, FRY, STXBP2, TMEM25, PDE10A, ILDR1, ADRA2A, CFAP91, KRT4, ZNF625, GP2, STXBP4, ELAPOR1, RNF183, TTYH1, SLC51B, ITIH2, ASPG, ACSF3, TFF3, ANGPT2, ISG15, TBC1D8, TMEM125, HSD17B13, ZNF750, CAPSL, NAB1, ANP32E, CROCC, PNPLA6, NR4A1, HEXD, ZNF347, EPHX1, ANKRD24, PON2, EPHA3, CALML6, FHIT, SIX1, ACOT1, FSIP1, CRIP1, SCNN1D, NAALADL2, MAB21L4, C1orf162, RSPH9, SLC5A5, CCNP, PLPP2, CFAP263, ATP5MF, KRT16, ZNF608, NUDT6, CPXM1, SARM1, WBP1, TM4SF1, KIF13B, NFIA, ALDH3A1, FAM50A, CAPN9, NECTIN4, HSD11B1L, ZNF296, TFPI, GALNT7, NMNAT3, ST3GAL4, GPR68, ZNF606, DCBLD1, EVA1C, UBXN11, TNNI1, FKBP2, UPK2, ERLN, MOSPD3, KRT81, PNPLA7, LNP1, CNFN, NHS, MAPRE2, BNIPL, BHLHE40, NIPAL3, CIMAP1B, CFAP184, CFB, STS, STAT6, HIRIP3, RIMKLA, S100A6, ZNF396, DLX4, BCL2L14, CYP27B1, TLCD1, AKR1C3, ANO7, PSG5, PBXIP1, COQ8A, CD27, HPDL

Column: 13058_2015_616_MOESM7_ESM.xlsx-C_MCF7_tumor_-_MDA231_tumor-UP_IN_COMMON
Genes (271): H2BC15, KLF7, SPARC, REM2, CRELD1, FMO5, CELF6, OCEL1, FAM24B, HSF4, CSRP2, RGS2, FDXR, H2BC17, RBKS, DEPTOR, AVIL, VSIG2, H2BC21, MMP11, ACAD11, H3-3A, CHN2, NRP2, PKIG, BRME1, EDN1, FKBP7, S100A13, CTHRC1, IFTAP, WDR45, GSTA4, FBXO43, ABTB1, B3GALT4, IMPA2, ATG16L2, PGM2L1, PTGS2, TSC22D3, ZNF747, KLHDC1, C5orf46, APBA1, ACSM3, PRR4, ZSCAN30, FABP6, TMEM91, SIK1, MKS1, IFT172, DEF6, NDUFB7, PCDHB15, TBX6, SOBP, DNAAF11, AMT, NCALD, FOXO4, PCDHGA9, FN3K, ZNF503, PDE1C, CCDC28A, LTBP4, H2AC25, YPEL1, MEX3C, DBP, ZSCAN18, LY6D, RPL18A, CPS1, BTG1, TCF7L1, GPNMB, GRB7, GALM, NFATC4, PIK3IP1, SGK1, PSPN, NR2F1, SAMD13, FZD8, DIXDC1, FAM227B, FKBP10, TP53INP1, ST6GAL1, SERPINB5, CRYGS, CREBRF, ZG16B, PAIP2B, TRAPPC5, C14orf93, RNF122, MBOAT1, GHDC, IER2, OPRL1, PCMTD1, RGCC, CITED4, ADM, ZNF358, LURAP1L, COL6A3, GABARAPL1, DGKA, PNRC1, CRACR2B, YPEL2, FAM47E, GDPD3, HEXIM2, HOXB6, NDRG1, YPEL3, DGLUCY, BBS9, ZNF345, SLITRK5, HSF2BP, OTUD1, RPL27, CCNG2, PGF, FOS, TCP11L2, CCDC71L, FAM13A, RTN2, POLI, GSDMB, ENO3, CA9, TMEM45A, C11orf91, PHETA2, SACK1A, EGR1, CIART, PER1, HNMT, PTPRN2, PDK4, PI3, DEPP1, IL11RA, OXLD1, ITGB8, PCSK4, N4BP2L1, H1-4, H4C3, ANGPTL4, KRT17, ISG20, C11orf96, BMERB1, GPR173, HMCN1, SIGLEC15, H4C9, KLC4, MTURN, PLD1, CTSK, DSCAM, BDH2, BEX5, MEIS1, TSPAN1, TMEM42, KAZALD1, SPOCK1, SYT17, GSAP, TCIM, MICAL2, KCNJ15, TMEM187, MIMS2, BBC3, STEAP1, ANKRD37, ARHGAP30, SOX4, IGFBP3, PRR29, CXCR4, DYNLT2, SOX2, FOXP1, RNASE4, L3MBTL3, AADAC, LFNG, ISYNA1, C11orf71, PLXNA2, KLF2, PPP1R3G, HDAC5, PPFIA2, ZFP36L1, RAC3, GLCCI1, LIMD2, EPHA7, BORCS6, GABARAP, HEY1, RNF144B, MFAP2, PXYLP1, GJA1, PLXNC1, SH2B2, PLEKHB1, CCDC106, LOXL1, UCN, INPP5K, CFAP251, ZNF516, TNFRSF19, MTSS1, PARP3, HYAL3, REX1BD, SLC12A6, LTBP2, TMEM107, MT1X, GSTO2, EPHA4, KLHL24, KRT14, CRYAB, DSC2, ANG, TMEM44, HSD17B8, IFI6, TSPAN6, FRMD4A, SPHK1, DYRK1B, ARHGAP22, SLC27A1, IFI27, PHLDB3, LRRC28, H4C8, GDPD1, HBP1, ZMAT1, ZNF688, KRT15, TTLL1, ING4, CDKN1C, TP53I3, NOTCH4, KLHDC2

Column: 13058_2015_616_MOESM7_ESM.xlsx-C_MCF7_tumor_-_MDA231_tumor-UP_in_MDA231_tumor_only
Genes (1003): COX7B2, DDO, H2BC12, KIAA0040, LZTS2, PLAU, MTMR11, HOOK2, CD96, TMEM154, CPVL, TRIB1, LRP2BP, HMGA1, PLD5, THEMIS2, OSR1, TCF4, CBX7, PBX3, PELI1, HMGN5, GTPBP3, F8, POLE4, PKIB, KCNN2, PGAM2, ROBO4, VWA5A, B3GNT7, NAGS, IFI27L2, GPR162, ENPP1, SENP7, SEC16B, COXFA4, ARMCX3, CNPY4, PLEK2, EFR3B, MPPE1, FSCN1, WDR83OS, KLHL26, CCDC15, IL31RA, SLC35A1, MAML3, LDAF1, INO80B, PCDHGC5, SF3B6, PCDHB9, TRIL, MATCAP1, SLC25A27, SEZ6L2, LAMC2, GPSM1, DNASE2, MSR1, LYL1, SOX12, TCEAL9, DNAJB1, NBPF8, MARCHF2, CREB5, SERPINE2, GSDMD, ZNF34, ADRA1B, PCDHB16, RAET1E, RSRP1, PAPPA, TSPAN12, MOB4, ACSS3, KCNK1, RPS15A, RAP1GAP2, METTL25, PRKAR2B, VPS29, MUC15, MAP2K6, TMEM229B, SCG5, FERMT1, STX10, DNAAF3, RNF38, CCR10, PODXL, SMCO2, STK38L, ZNF443, STING1, SLC22A3, SLC14A1, PARD6A, POPDC3, EPOR, PXDN, KIF3C, NT5E, BCL11A, WDR54, IFFO1, KBTBD8, TMCO6, GPX1, DPYSL3, RHOJ, CCN2, PINLYP, H2BC11, STAT2, TMEM116, AGMO, CLHC1, OSTN, CCDC69, LCP1, CPED1, RABAC1, CAPN3, OASL, GPR137C, FAM209B, MPV17, OR2M4, OLFML3, ANKRD44, SCN9A, COL27A1, IFITM2, SMPDL3A, FOXS1, GLRX, FAM167B, APOA1, PROCR, PRRT2, PGAP2, CUL9, ZGLP1, TNFRSF10D, RHBDL1, KISS1, NGFR, KHDRBS3, ADAM8, PSG9, RGMB, GLT8D2, RAPGEF3, SUPT7L, SH2B3, UBA52, HAS2, TRHDE, SIGIRR, VIM, PTGFR, PPP2R2C, NES, TMEM182, LRRN1, ZNF467, NCKAP1L, CFAP58, TMEM71, TSPAN19, DUSP6, YJU2B, SERPINI1, FEZ2, CFAP96, SLC25A36, PKIA, ABI3, POLR1H, RPL39L, MEI1, ZNF716, ZC2HC1A, GPR158, PLTP, PLCXD3, VPS9D1, NR2F6, TRIM22, PAEP, ZNF581, TCEAL8, HOXD1, C3orf18, FAM229B, CALHM6, PCDHB2, PMEL, ITGA10, YPEL5, GPSM3, ZNF589, ANGPT1, ASB3, SH2D2A, CSPG4, TMEM171, ITPR1, PDGFD, SSX1, CACNA2D4, FAM78A, BBS4, CHRDL1, CLEC2D, DLG4, C12orf75, ADTRP, RGS17, BCAS3, IL13RA2, DNAAF4, PARP8, EHD3, RPS21, NALF1, TUBG2, POU2F2, RRAGB, LYZ, ZNF333, RPL31, USP53, PTPRZ1, MT1A, TMEM53, COA3, ZNF763, QPCT, LRATD2, ARMCX2, SHC3, SAMSN1, SP140, MRPL34, H2AC6, LRRK2, CAPG, PGLS, PRSS3, SQOR, ZFP90, ARMCX6, IFI44, GALNT14, C12orf57, PCDHB6, MXI1, FBXL20, EGFL8, EPB41L3, SERPINF1, UGT2B7, HS6ST3, MEX3A, SNX29, FAM133A, SGCZ, C1orf21, JUNB, CUBN, MERTK, CBR3, CARD8, AMY2B, PCDHB5, ABRACL, MRGPRX3, VMP1, FAM161A, FGF5, LPIN1, ALDOC, FIG4, MGLL, C1orf53, CRYZ, GSDMC, ULK1, IGF2BP3, MAGEA11, GPR160, PIK3R2, DNAJC18, HSPA1B, PLAC1, CORO2B, B3GNT3, CYP2R1, KLHL7, ACYP2, DCAF8L2, LRRC70, PTPRR, WDR72, APBB1, WFDC10A, AZIN2, RPS7, NR1D1, RAP2B, DHH, LYPD3, SASH1, TENM3, GLI4, SLC2A3, PARP15, ZNF219, PPT2, NREP, NME5, TNC, TUBA3C, CARF, SLITRK6, RPL34, CDK17, FNDC4, UQCC6, ANKLE1, HOMER3, SMAD1, MOB3B, LMO2, TK2, TSPOAP1, ICAM3, APBB3, ZNF438, ROBO3, RGS3, C9orf72, SPSB1, GZMA, BMP2, TIA1, ASB9, KLF8, WDFY2, DALRD3, TNFSF9, RIGI, DTNA, TRAPPC9, CRADD, DHRS1, TENM1, JAKMIP1, ALKBH7, TGFBI, RASA1, TSPAN13, PKN1, TREM1, BCHE, LRRIQ3, MAGEC1, HVCN1, TNFSF15, CATSPERZ, HSPA6, DLG3, ARHGEF6, TMEM205, ZNF821, CARD18, PRICKLE4, B4GALT6, PLEKHH3, ZNF627, ST6GALNAC5, SLCO1B3, AKR1C1, PLCXD2, IRF9, CCDC62, SMIM14, ARL14EPL, FGF11, MAST3, PAGE5, ZNF83, NMRK1, RTN4RL2, GSTO1, BEND5, VNN2, CLEC2B, NAPB, MCRIP1, FOXR2, PELI2, LURAP1, ST3GAL6, LY96, SERPINB7, TNFSF12, APOE, HEXIM1, CAVIN3, RORA, VASH1, MVK, ABHD8, OSBP2, NTHL1, IL27RA, NRTN, LPAR3, PLEKHO2, JAZF1, PPP1R21, OAS2, SCUBE3, SLC29A1, H3C10, OSTF1, LRP1, PLCB4, PCDH18, SLAMF8, RAPGEF5, TEF, SALL2, PFN2, STEAP3, C6orf141, FRAT1, PEX5L, STARD3NL, RAB33A, CCDC198, MAGEB2, FHL1, HMGN4, MMP9, FCGRT, PRDM1, LDOC1, PAIP2, DYNC2H1, NHLRC4, ICAM4, OGT, CASP1, IFITM1, CLK1, IP6K2, HECA, SPEG, G0S2, JUND, FAM229A, MLLT11, IGDCC4, CLDN7, SIX2, SUOX, CASP4, HAO1, MKRN3, APCDD1L, CRISPLD1, SPINK1, SRPX2, TMEM134, CH25H, GPR132, LSP1, PCSK5, COL6A2, IKZF2, IL17RE, PIK3CG, ARHGAP27, REEP2, HMOX1, RBBP9, CMTM1, ATP8B2, CLMP, OBP2A, HSD11B1, GPR37, SUDS3, PRPH, MMP14, ZNF32, KIF7, ATOSA, CMTM3, TMEM170B, GPR137B, VEGFC, CASP9, CLSTN3, PCOLCE, EDNRA, MAGEH1, EFNA3, KBTBD3, CLMB, C2orf92, AIM2, POU3F2, PTK7, ZNF300, COMMD1, PCMTD2, BACH1, RPL22L1, BRSK1, DCLK1, LAPTM5, SHOX2, RAB3D, LMBR1L, PSENEN, BRWD1, CELSR1, TSGA10IP, PPP4R3C, SLAIN1, ICAM2, PHC1, NR1D2, MYCT1, UNC5CL, HCLS1, ANK3, SLC1A1, MMP3, ZNF439, LTBP1, DNAJC28, AKTIP, CYP2J2, ESR2, MYZAP, TMEM256, LAMA4, CALHM5, RTBDN, MDP1, DYNC2LI1, SHANK1, RFX8, PITPNC1, FAM131A, PLAG1, IL1A, HSD17B3, ATOSB, POC1B, HECW2, ZNF181, KIRREL3, ZNF547, UHRF2, ELAPOR2, PRR16, RAB2B, LAGE3, DDIT4L, TLR2, GLI3, TGIF2LX, SH3BGRL2, EMB, CCDC126, FZD4, TMC7, MYO7B, ETFBKMT, CAMKK1, LZTS3, CYB5R2, ESM1, TGFBR2, S1PR5, CNTNAP1, UBALD2, P3H3, DUSP1, POLR2K, ETV1, VWDE, TLR9, KLF9, SNED1, TRIM7, CFAP45, FAM162A, MAP3K12, CACNB3, SLITRK1, PRORP, CTXN1, CLIC2, PTGER4, MIF4GD, LBH, ERBB3, FKBP8, PCDHGA1, CAMLG, PLS3, PEAR1, RNF44, LDHD, CSF3, SNX21, TRABD2A, H3C2, NOD2, FLRT3, ARHGAP9, TNS1, CDH5, DOCK4, MMP2, ZNF257, CHRNB1, CNTN1, STEAP2, SMIM29, PRDM8, KLHL42, HOXC6, SVIP, CD53, USP44, C18orf54, SLC40A1, GMFG, STC1, PLAUR, SLC38A5, CD70, MEX3B, DMAC1, BIVM, ABCC5, WFDC3, PHETA1, RNF181, ANKRD29, TAFA2, TSNARE1, TNFRSF25, GTF2H2C_2, ZSWIM3, SLCO4A1, IFIT1, MAPK8IP3, FAP, LY6G5C, CKLF, CCND2, COQ5, NME3, SPATC1L, RNFT2, MAGEC2, PFKFB4, MOCS1, FILIP1L, ZNF521, INSC, PDLIM3, ITGB3, EPB41L4A, PLIN2, SLC4A8, GALC, TMEM163, PUS10, TERT, ALPK1, RPS14, SLC20A1, LPXN, BABAM1, RNF182, PDE2A, MXD1, PPM1K, CFAP20DC, P4HA3, TMEM244, HSPB1, ROBO1, TRPV3, CACNB1, ANTXR2, SRGN, AGAP2, ISCU, GGT7, MC1R, CXCL3, SAMD5, MYO1F, LCTL, RHPN1, SYT1, WASHC3, DAP, FBXO27, BARX2, PSD4, SLC38A2, GUCA1B, BPGM, PTGES3L-AARSD1, TRPM4, TMEM216, SLC5A3, MANSC1, PTPN22, APPL2, OVGP1, SULT1B1, ICA1, DOCK6, TMLHE, SLC13A4, PCDHGA10, SWI5, PIERCE2, PDGFB, BKGD, SMIM30, ETHE1, STN1, PLSCR3, FUT8, CST2, FRMD4B, PRR5L, NTSR1, SYCP2L, MTHFS, EEF1E1, PLXDC2, MAST1, ITGA5, TMEM178A, ST8SIA4, H2AC11, GPR85, RAB38, ZNF512, ERRFI1, XDH, SAMD12, NUPR1, AMDHD1, CHEK2, MAPT, AOX1, KYNU, AKR1C2, CYP27C1, ANK2, ZCCHC18, CPT1C, ARMCX1, ECSCR, ODAD2, KLHL3, TEK, SDCCAG8, COA5, EGR4, TAGLN3, SLFN5, SATB1, DBNDD1, KCNMB4, JAK3, PROS1, TMCC3, FRMD3, PHGDH, PGPEP1, ANKRA2, TMEM144, SIRT4, PLCB1, LOC728392, MVB12A, DMD, WIPI1, AMIGO2, BST2, WFDC10B, INTS6L, MAGEB1, BMAL2, PRADC1, TMEM74, HACL2, MYEF2, GAB2, SLC18B1, PCDHB7, APH1B, ZHX1-C8orf76, PCDHB8, IFI44L, DNTTIP1, KRT79, RNF112, TRPS1, CCDC39, PRG2, ICAM5, IL7, XIRP2, NOXRED1, STX7, PTPRB, ATP6V1G2, NEK3, NLRP12, FERMT3, TMT1B, SHFL, DOCK10, TSPYL4, SELENOW, CCDC17, FGD6, LHPP, PHACTR1, TUT7, CHMP1B, PPP1R3B, PLA2G4C, NARF, TMEM86A, KCNN4, BATF2, ANO3, HSPA1A, BCL2A1, CRYL1, ZNF302, OSCAR, MPV17L2, MREG, KLHL28, C12orf76, RPS12, TBC1D7, DGKG, APLN, FCHO1, PECAM1, CCDC80, SPSB3, RASEF, MYOZ2, OAS1, NUDT4, DBNDD2, POLR3G, NHLRC3, RPS29, SLC2A11, MPP4, MYO5C, PTPRU, SWT1, SNORC, ITGA2, SMG6, GNGT2, MARCHF9, VEPH1, SLC44A5, STK32A, BTBD8, ADAMTS1, RADX, CD68, DDAH2, PHF21A, SRPX, JUP, NCF2, SDC1, KCNS3, PMAIP1, MAST4, TWF2, FGF1, TUBA1A, SPNS2, LCN1, CFL2, C2orf68, CD33, PTN, ACP7, TRIM9, CHSY3, PRSS12, MMP1, IVNS1ABP, IGIP, GCKR, TIPE3, NOL4L, USP30, ARAP3, ASGR1, RPL29, VSNL1, AARD, SNCAIP, CORO7, HSD3B7, RHEBL1, MYH15, CARD16, MTMR8, FKBP1B, TFPI2, ZHX2, PLEKHG5, ESAM, TMEM108, SLC25A42, ENG, TPBG, CCR1, CXXC4, ZNF846, FAM180A, EML6, MAP3K7CL, FBXL7, ENPP4, WNT2B, ADAMTS6, TFB1M, NDP, MSI2, H2BC5, CLDN14, CST1, H1-2, SLC38A9, TRANK1, LYG1, MMP10, COX5B, GYPC, ZNF449, MAP1S, GPR87, SESN3, PRRX1, RNF128, ZMYM3, AFF3, ADAMTSL1, ZNF804A, DORIP1, DBN1, MAN1A1, AOC3, TCEAL1, KDM3A, TIE1, LRRC2, PRRT1, LCA5, TMEM102, OR2B6, FEZF1, RARB, NAP1L3
